Paper: PMC10298016
Source: Rummagene, which extracts columns of genes from supplementary tables. Genes are given as human symbols even where the study used another organism, and not in the table's order.

Column: genes-14-01258.pdf-0-Genes
Genes (5): ANKRD22, CNTN1, DAB1, LIPM, PDZRN4

Column: genes-14-01258.pdf-1-Unnamed_3
Genes (6): ANKRD22, CNTN1, DAB1, LIPM, MC4R, PDZRN4

Column: genes-14-01258.pdf-2-Unnamed_3; genes-14-01258.pdf-4-Gene
Genes (5): CPLX4, MAP3K1, MC4R, MRAP2, ZC3HAV1

Column: genes-14-01258.pdf-3-Unnamed_3
Genes (5): ANKRD22, CNTN1, LIPM, MC4R, PDZRN4
